Paper: PMC5789460
Source: Rummagene, which extracts columns of genes from supplementary tables. Genes are given as human symbols even where the study used another organism, and not in the table's order.

Column: v1.xml-TABLE_2-Gene_With_Activating_Mutation
Genes (9): ABL1 ALK EGFR KIT MET PDGFRA RAF1 RET ROS1
